Paper: PMC11269140
Gene lists read by software from the paper's tables and supplementary files (Rummagene). Names were converted to human gene symbols, whatever the organism studied; row order is not kept.

Column: fcell-12-1427395.nxml-TABLE_1-Symbol
Genes (23): ATP2C2 CDHR1 CEL CHRDL2 COL9A1 CSN1S1 CSN2 CSN3 DBP DPEP2 FOLR1 H1-10 LALBA MMD2 NGFR NUPR2 PCSK4 RASD1 RPRML SLC34A2 SPP1 SYN2 TMEM86A

Column: Table1.DOCX-0-Supplementary_Table_1_Differentially_Expressed_Genes_Between_Metformin_treated_and_Control_Groups_1
Genes (371): AASS ABTB3 ACBD4 ACOT6 ACSL4 ADAMTS17 ADIG ADRB1 ALAD ALDH1A3 ALDOC AMMECR1 AMZ2 ANO1 AP1M2 AP1S3 APOD ARHGAP33 ARHGAP42 ARHGAP44 ARHGEF26 ARHGEF37 ARHGEF38 ARHGEF5 ARHGEF6 ASCC3 ASS1 ATP1A1 ATP2C1 ATP2C2 ATP6V0D2 ATP6V1B1 AVL9 AZIN2 BAIAP2L1 BHLHA15 BICDL2 BMF BMP3 BRWD3 BSCL2 BSPRY BTN1A1 BTN2A2 C5AR2 CCDC149 CCK CCL28 CD24 CDC50B CDCP1 CDH1 CDHR1 CDKL5 CDKN1A CDKN1C CDKN2B CEBPA CEL CELF4 CGN CHCHD6 CHMP4C CHRD CHRDL2 CHRNB2 CLCN2 CLDN1 CLDN15 CLDN8 CLEC7A CLIC6 CMPK2 COL11A1 COL4A5 COL6A5 COL6A6 COL8A1 COL9A1 CP CPXM2 CRABP2 CREBRF CRELD1 CSN1S1 CSN2 CSN3 CXADR DAPP1 DBP DCST2 DGAT1 DHRS7B DKKL1 DNAJB13 DNAJC6 DPEP2 DSG2 DTX3L DUOX1 DUOXA1 EDIL3 EHF ELF5 ELOVL7 ENPP3 EPB41L4B EPHA1 ERBB3 ERBIN ESRP1 ESRP2 ESYT3 EVI2B FAM110A FAM234B FAM3C FAR1 FBXO31 FCHSD2 FHL3 FOLR1 FOXI1 FREM2 FRK FUCA2 FXYD3 GADD45G GALNT3 GALNT7 GATA3 GCFC2 GINS2 GJB2 GLRB GPNMB GPX3 GRHL1 GRHL2 GRIK5 GSE1 H1-10 HHIPL2 HID1 HOMER2 HOXA7 HP HS3ST3B1 HSD11B1 HSP90AA1 HSPA4L HSPH1 ICA1 ID1 ID2 IFITM10 IGFBP5 IGSF5 IL18R1 IL1RAP IL3RA ILDR1 IMMP2L INCA1 IRF6 IRS2 ITGA2B ITGA6 ITGA8 ITGB8 ITGBL1 JCHAIN KCNH1 KCNJ10 KCNK1 KCNK5 KCNN4 KIF21A KLF5 LALBA LAMA1 LAMA3 LAMB3 LBP LCN2 LDLRAD4 LFNG LIN9 LIPA LIPH LMO1 LRRC26 LRRC75B LTF MACROH2A2 MAGI3 MAL2 MAN1A2 MANSC1 MARVELD3 MCTP2 MELTF MFAP3L MFAP4 MFNG MFSD6 MGAT4A MGST2 MID1IP1 MID2 MKX MMD2 MMP16 MOSPD2 MRAP MUC1 MUC15 MUC20 MUC4 MYH11 NAALADL2 NAV3 NBEA NCALD NDRG1 NEDD9 NFASC NGFR NIPAL2 NOX4 NPAS2 NQO1 NRIP1 NRN1 NTN4 NTNG2 NUCB2 NUP160 NUPR2 OAF OCLN OGFRL1 OLFM2 ORMDL3 P3H2 PATJ PCSK4 PEPD PGM2L1 PHLDA3 PKIB PLA2G4A PLEKHH3 PLET1 PLSCR2 PMEPA1 POF1B PRKG1 PROX1 PTPRZ1 RAB11FIP1 RAB27B RAB34 RAI14 RALGPS2 RANBP17 RASD1 RASEF RASSF9 RB1 RCOR2 RGCC RHOF RHPN2 RNF125 RNF128 RNF43 RPRML RRS1 RTN4RL2 RXRG SACK1B SAMD12 SCML4 SCNN1B SCNN1G SCUBE1 SEC14L2 SEMA4A SEMA4G SERPINB5 SESN3 SESTD1 SFRP2 SH2B2 SHANK2 SHROOM2 SHROOM3 SLC1A4 SLC25A42 SLC27A1 SLC28A3 SLC2A9 SLC30A4 SLC34A2 SLC40A1 SLC45A3 SLC5A1 SLC9A4 SORBS2 SOWAHB SOX10 SPINT1 SPP1 SPTBN2 SRCAP SRGAP3 ST14 STAMBPL1 STK39 SV2C SYN2 SYT3 TAMALIN TASOR2 TBC1D8B TCAF2 TFCP2L1 TGFB2 TGFB3 TGFBR1 TLR4 TMEM120A TMEM120B TMEM144 TMEM165 TMEM53 TMEM86A TMEM88 TMPRSS13 TMTC2 TNC TNFRSF11A TNIK TNS3 TRIM2 TRIM46 TRIM62 TRIOBP TRMT61A TRPS1 TRPT1 TSKU TSPAN2 TSPAN33 TTC22 TTC39A TWIST2 TXNDC16 TYRO3 UBE2V2 VDR VEGFB VIPR1 VPS25 WDR72 WFDC3 WWC1 XDH ZDHHC21 ZDHHC9
